Paper: PMC9246237
Source: Rummagene, which extracts columns of genes from supplementary tables. Genes are given as human symbols even where the study used another organism, and not in the table's order.

Column: ppat.1010633.s014.xlsx-Data_S2-2000-2021_QIAGEN_All_rights_reserved
Caption: **S2**  IPA analysis of upstream regulator on differentially expressed genes between WC3-huNTCP and WCH-17-huNTCP cells.(XLSX)  Click here for additional data file
Genes (1704): ABCB4, ABL1, ABRAXAS2, ACE, ACE2, ACER3, ACKR3, ACOT13, ACOX1, ACSL4, ACSS2, ACTA2, ACTC1, ACTL6A, ACTN4, ACVR1, ACVRL1, ADAM12, ADAM15, ADAMTS12, ADAMTS18, ADAMTS9, ADCYAP1, ADGRF5, ADIPOQ, ADIPOR1, ADM2, ADORA2A, ADORA2B, ADRA1A, ADRA1B, ADRA1D, ADRB3, AEBP1, AGER, AGT, AHI1, AHNAK, AHR, AIF1, AIMP2, AIP, AKAP12, AKIRIN2, AKT1, AKT2, AKT3, ALB, ALDH1A1, ALDH1A2, ALK, ALOX12, ALOX15B, ALOX5, AMBN, AMBRA1, AMER1, AMOT, AMOTL1, AMOTL2, ANG, ANGPT1, ANGPT2, ANGPTL4, ANLN, ANXA1, ANXA2, AP2A2, APBB1, APC, APEX1, APOE, APOH, APP, AQP1, AR, AREG, ARHGAP1, ARHGAP18, ARHGAP21, ARHGAP31, ARHGAP5, ARHGDIG, ARID1A, ARID2, ARNT, ARNT2, ARRB1, ARRB2, ASAH1, ASNS, ASXL1, ASXL2, ATAD2, ATF2, ATF3, ATF4, ATF6, ATG16L1, ATG5, ATG7, ATIC, ATM, ATN1, ATP5IF1, ATP6AP2, ATP6V0A2, ATP7B, ATP8A2, ATP9A, ATR, ATXN3, AURKA, AXIN1, AZGP1, BACH1, BACH2, BAG1, BAG6, BAHCC1, BANP, BAZ1A, BCAR1, BCAR3, BCKDHA, BCL11B, BCL2, BCL2L1, BCL2L11, BCL3, BCL6, BCO1, BCO2, BCOR, BDNF, BGN, BHLHE40, BIRC5, BMAL1, BMI1, BMP10, BMP2, BMP4, BMP6, BMP7, BMPER, BMPR1A, BMPR1B, BNIP3L, BPIFB1, BRAF, BRCA1, BRCA2, BRD2, BRD4, BRD7, BSCL2, BSG, BTBD7, BTC, BTK, BTNL2, BTRC, BUB1B, BUB3, C1QA, C1QL3, C5, CALCA, CALR, CAMK2N2, CAMKK2, CAMP, CAPNS1, CARD14, CARHSP1, CARM1, CASP1, CASP6, CASQ2, CASR, CASZ1, CAT, CAV1, CAVIN1, CBFA2T3, CBFB, CBX1, CBX2, CBX3, CBX5, CBX7, CBX8, CCAR2, CCDC88C, CCL18, CCL5, CCN1, CCN2, CCN3, CCN5, CCNA2, CCND1, CCNDBP1, CCNH, CCNT1, CCR1, CCR2, CD209, CD24, CD247, CD28, CD300LF, CD36, CD38, CD3E, CD40, CD40LG, CD44, CD47, CDC25B, CDC27, CDC73, CDCA2, CDH1, CDH11, CDH2, CDH4, CDK1, CDK19, CDK2, CDK2AP1, CDK4, CDK9, CDKN1A, CDKN1B, CDKN2A, CDON, CDX2, CEACAM1, CEBPA, CEBPB, CEBPD, CELF1, CFH, CFTR, CGA, CGAS, CHD1, CHD4, CHEK1, CHEK2, CHI3L1, CHUK, CIC, CIDEC, CINP, CIP2A, CISH, CITED2, CKAP2L, CKS1B, CLCA2, CLDN7, CLEC10A, CLEC4G, CLOCK, CLU, CMA1, CNOT3, CNR1, CNTF, CNTFR, COL18A1, COL1A1, COL1A2, COL4A3, COL5A1, COLEC12, COLQ, COMMD1, COMMD3-BMI1, COPS6, COQ7, CPT1B, CR1L, CREB1, CREB3L3, CREB3L4, CREBBP, CREM, CRTAP, CRTC2, CSF1, CSF1R, CSF2, CSF3, CSF3R, CSHL1, CSNK2A1, CSNK2B, CTBP1, CTCF, CTLA4, CTNNB1, CTNNBIP1, CTSB, CTSG, CTSK, CUL1, CUX1, CX3CL1, CXCL12, CXCL13, CXCL5, CXCL8, CXCR4, CXXC4, CYBA, CYLD, CYP19A1, CYP1A1, CYP1B1, CYP27A1, CYP3A4, CYP4A11, CYP4F2, CYP51A1, DAB2IP, DACH1, DAG1, DBI, DBP, DCAF1, DCN, DDB2, DDR1, DDR2, DDX17, DDX25, DDX3X, DEF6, DGAT2, DGCR8, DHX9, DICER1, DIO3, DKK1, DLC1, DLL4, DLX2, DLX3, DMBT1, DMD, DMP1, DMRT1, DMTF1, DNAJB6, DNMT1, DNMT3A, DNMT3B, DPP4, DRD2, DSCAM, DSCAML1, DUSP1, DUSP11, DUSP5, DUSP6, DVL1, DYSF, E2F1, E2F2, E2F3, E2F4, E2F5, E2F7, E2F8, EAF2, EBF1, ECM1, ECSIT, ECT2, EDN1, EDNRA, EED, EEF1A1, EFEMP1, EFEMP2, EFNA1, EFNA2, EFNA3, EFNA4, EFNA5, EFNB2, EGF, EGFR, EGLN3, EGR1, EGR2, EGR3, EHF, EHMT1, EID2, EIF2AK2, EIF2S1, EIF3E, EIF3I, EIF4E, EIF4EBP1, EIF4EBP2, EIF4G2, EIF5A, ELAVL4, ELK1, ELL, ELP1, ENG, EP300, EP400, EPAS1, EPCAM, EPHA2, EPHB4, EPO, EPOR, ERBB2, ERBB3, ERBB4, ERC1, EREG, ERG, ERN1, ESR1, ESR2, ESRP1, ESRRG, ETS1, ETS2, ETV4, ETV5, EWSR1, EXT1, EZH2, EZR, F10, F2, F2R, F2RL1, F3, F7, FA2H, FABP1, FADD, FAM3B, FANCC, FAS, FASLG, FASN, FAT1, FBLN2, FBN1, FBN2, FBXO32, FBXW7, FCER1G, FDFT1, FFAR1, FGF1, FGF10, FGF13, FGF18, FGF19, FGF2, FGF21, FGF3, FGF4, FGF7, FGF8, FGF9, FGFR1, FGFR2, FGFR3, FGFR4, FHIT, FHL2, FKBP4, FKBP5, FLCN, FLI1, FLOT1, FLT3, FLT3LG, FMR1, FN1, FNDC5, FNIP1, FOS, FOSB, FOSL1, FOXA1, FOXA2, FOXA3, FOXC1, FOXC2, FOXD1, FOXD3, FOXG1, FOXL2, FOXM1, FOXO1, FOXO3, FOXO4, FOXP3, FRMD6, FSCN1, FSHR, FTO, FZD7, FZD8, FZD9, G3BP1, GAB2, GADD45A, GAL3ST1, GAPDH, GAS2L3, GAS6, GAST, GATA1, GATA2, GATA3, GATA4, GATA6, GATAD2A, GCG, GDF2, GDF9, GFAP, GFI1, GFI1B, GH2, GHR, GIT1, GJA1, GLI1, GLI2, GLI3, GLIS2, GLS, GLUD1, GMNN, GNA12, GNA14, GNA15, GNAI2, GNAQ, GNB1, GNB2, GNE, GNL2, GNL3, GNL3L, GPAM, GPC3, GPD1, GPER1, GPS2, GPX1, GPX8, GRB2, GRIN3A, GRK2, GRP, GRPR, GSK3B, GSR, GSTO1, GTF2I, GTF2IRD1, H1-2, H1-6, H2AX, H2AZ1, H3C6, H4C3, HAND1, HAS1, HBEGF, HBP1, HCAR2, HDAC1, HDAC2, HDAC3, HDAC4, HDAC5, HDAC6, HDGF, HELLS, HES6, HEXIM1, HEY1, HGF, HIC1, HIF1A, HIPK1, HIPK2, HIRA, HLF, HLX, HMGA1, HMGA2, HMGB1, HMGB2, HMOX1, HNF1A, HNF1B, HNF4A, HNRNPA2B1, HNRNPAB, HNRNPH1, HNRNPK, HOXA10, HOXA13, HOXA3, HOXA4, HOXA5, HOXA9, HOXB13, HOXC6, HOXC8, HOXD10, HOXD3, HPN, HPSE, HR, HRAS, HSD11B1, HSD11B2, HSD17B4, HSF1, HSF4, HSP90AB1, HSPA5, HSPA9, HSPB1, HTATIP2, HTT, HUWE1, HYAL1, IARS1, IBSP, ICMT, ID1, ID2, ID3, ID4, IDH1, IFI16, IFNA2, IFNAR1, IFNAR2, IFNB1, IFNG, IFNL1, IFNLR1, IFRD1, IFT88, IGF1, IGF1R, IGF2, IGF2BP1, IGFBP2, IGFBP4, IGFBP5, IGFBP7, IHH, IKBKB, IKBKG, IKZF1, IKZF2, IKZF3, IL10, IL10RA, IL11RA, IL13, IL15, IL17A, IL17F, IL1A, IL1B, IL1RN, IL2, IL21, IL22, IL24, IL25, IL27, IL3, IL31, IL31RA, IL32, IL33, IL36R, IL4, IL5, IL6, IL6R, IL7, ILK, ING1, ING4, INHA, INHBA, INHBC, INS, INSIG1, INSR, IPMK, IRAK3, IRAK4, IRF1, IRF2, IRF3, IRF4, IRF5, IRF6, IRF7, IRF8, IRGM, IRS1, IRS2, ISLR, ISX, ITGA1, ITGA3, ITGA4, ITGA5, ITGA6, ITGA9, ITGAM, ITGAV, ITGB1, ITGB1BP1, ITGB2, ITGB3, ITGB5, ITGB6, ITGBL1, ITPR2, ITPR3, JAG1, JAK1, JAK2, JARID2, JMJD1C, JMY, JUN, JUNB, JUND, KAT2A, KAT2B, KAT5, KAT6A, KCNJ10, KDM1A, KDM3A, KDM3B, KDM5A, KDM5B, KDM6A, KDR, KIF3A, KIT, KITLG, KL, KLB, KLF10, KLF11, KLF14, KLF15, KLF16, KLF17, KLF2, KLF4, KLF5, KLF6, KLHL21, KMT2A, KMT2C, KMT2D, KNG1, KRAS, KRT14, KRT17, KRT5, LAMA1, LAMA2, LAMC1, LAMC2, LARP1, LATS1, LATS2, LBP, LCN2, LDB1, LDHB, LDLR, LEF1, LEP, LEPR, LGALS1, LGALS3, LGR4, LGR5, LHX1, LHX6, LIF, LIFR, LILRB1, LIMA1, LIMS1, LIN28A, LIN9, LIPE, LIPG, LLGL2, LMNA, LMNB1, LMO2, LMO4, LOX, LOXL2, LPAR1, LPL, LRAT, LRP1, LRP5, LRP6, LRPAP1, LSP1, LTBP4, LY6E, LYN, MACROH2A1, MAD1L1, MAD2L2, MAFB, MAFF, MAGEA11, MAGED1, MALT1, MAML1, MAP2K1, MAP2K2, MAP2K3, MAP2K4, MAP2K5, MAP2K6, MAP2K7, MAP3K11, MAP3K14, MAP3K21, MAP3K3, MAP3K5, MAP3K7, MAP3K8, MAP4, MAPK1, MAPK11, MAPK12, MAPK13, MAPK14, MAPK3, MAPK7, MAPK8, MAPK9, MAPKAPK2, MAPT, MARK2, MARK4, MAT1A, MAVS, MB, MBD2, MBD3, MBD4, MBNL1, MCL1, MCRS1, MDGA2, MDK, MDM2, MDM4, MECOM, MED1, MED12, MED13, MED13L, MED15, MED16, MEF2A, MEF2C, MEF2D, MEMO1, MEN1, MEOX1, MEOX2, MESP1, MET, METTL3, MEX3A, MFN2, MFSD2A, MGAT4A, MGP, MICU1, MIF, MITF, MKNK1, MLH1, MLXIPL, MMP1, MMP2, MMP7, MMP8, MMP9, MN1, MNX1, MOGAT1, MPZ, MRPS18B, MRTFA, MRTFB, MSC, MSLN, MST1, MST1R, MSTN, MSX2, MTA1, MTOR, MTTP, MUC1, MUC4, MUCL1, MXD3, MXI1, MYB, MYBL2, MYC, MYCN, MYD88, MYF6, MYOC, MYOD1, MYRF, NAB2, NAE1, NANOG, NASP, NBEAL2, NCAM1, NCF1, NCOA1, NCOA2, NCOA3, NCOA4, NCOR1, NCOR2, NCSTN, NDN, NDRG1, NEDD4L, NEDD9, NEK2, NELFA, NELFB, NEU1, NEU3, NEUROG1, NF1, NFAT5, NFATC1, NFATC2, NFE2L2, NFE2L3, NFIB, NFIC, NFIL3, NFIX, NFKB1, NFKB2, NFKBIA, NFYA, NFYB, NFYC, NGF, NGFR, NHERF1, NHERF2, NIBAN2, NKX2-1, NKX2-3, NKX3-1, NKX3-2, NLRX1, NME1, NOC2L, NOD2, NODAL, NOG, NONO, NOS2, NOSTRIN, NOTCH1, NOTCH2, NOTCH3, NOTCH4, NOX1, NOX4, NOX5, NPC1, NPC1L1, NPC2, NPFF, NPPB, NPPC, NPR1, NQO1, NQO2, NR0B2, NR1H2, NR1H3, NR1H4, NR1I2, NR2E1, NR2F1, NR2F2, NR3C1, NR3C2, NR4A1, NR4A2, NR4A3, NR5A2, NRAS, NREP, NRF1, NRG1, NRG2, NRXN1, NSD2, NSD3, NSUN6, NTRK2, NUDT16L1, NUMBL, NUP155, NUPR1, OCLN, OGA, OGT, OLA1, OLR1, ONECUT1, OR51E1, ORMDL3, OSCAR, OSM, OSMR, OSR2, P2RY2, PADI2, PAK1, PAK2, PARP1, PARPBP, PAX1, PAX3, PAX4, PAX6, PAX7, PBRM1, PBX1, PBX3, PCBP1, PCDH11Y, PCK1, PCM1, PCYT2, PDCD10, PDCD4, PDE1C, PDE3A, PDE3B, PDGFB, PDGFC, PDGFD, PDK1, PDLIM1, PDLIM2, PDPK1, PDX1, PDZD11, PDZK1IP1, PECAM1, PELP1, PER1, PER2, PEX5L, PF4, PFDN2, PFDN5, PFDN6, PGF, PGK1, PGR, PHC2, PHF1, PHF6, PHIP, PIAS3, PIK3CA, PIK3R1, PIK3R2, PIM1, PIN1, PINK1, PITX2, PIWIL4, PKD1, PKM, PKNOX2, PLA2G2F, PLA2G5, PLAC8, PLAG1, PLAGL1, PLAT, PLAU, PLAUR, PLCG1, PLD1, PLEKHA7, PLG, PLIN5, PLK1, PLSCR1, PML, PNPLA2, PNPT1, POLR3G, POR, POU2F2, POU5F1, PPARA, PPARD, PPARG, PPARGC1A, PPARGC1B, PPID, PPIF, PPM1D, PPP1R13B, PPP1R13L, PPP1R14B, PPP2CA, PPP3CA, PPP3R1, PPP5C, PRDM1, PRDM16, PRDM5, PRDX1, PRDX2, PRIMA1, PRKAA1, PRKAA2, PRKAB2, PRKACA, PRKAG3, PRKAR1A, PRKCA, PRKCB, PRKCD, PRKCE, PRKCI, PRKCQ, PRKCZ, PRKD1, PRKDC, PRKG1, PRKN, PRKRA, PRL, PRLR, PRMT1, PRMT5, PRNP, PROC, PROCR, PROK1, PROKR1, PROM1, PRSS8, PSMB11, PSMB8, PSMB9, PSMC3, PSMD10, PSMD14, PTAFR, PTBP1, PTEN, PTGER2, PTGER4, PTGES, PTGES3, PTGFR, PTGS1, PTGS2, PTH, PTH1R, PTHLH, PTK2, PTP4A1, PTPMT1, PTPN1, PTPN11, PTPN2, PTPN23, PTPN3, PTPN6, PTTG1, PUF60, PURB, QRFP, RABL6, RAC1, RAC3, RACGAP1, RACK1, RAD21, RAD50, RAD51AP1, RADIL, RAF1, RALA, RALGDS, RAP1A, RAPGEF1, RAPGEF3, RAPGEF4, RAPSN, RARA, RARB, RARG, RASSF1, RASSF6, RASSF7, RASSF8, RB1, RB1CC1, RBL1, RBL2, RBM14, RBP4, RBPJ, RC3H1, RCE1, RCOR1, RDH10, RECK, REG3A, REL, RELA, RELB, REM2, RET, RETN, RETNLB, RFX1, RGS2, RGS3, RGS4, RHEB, RHO, RHOA, RICTOR, RIGI, RIPK2, RLIM, RNASEH2A, RNASEH2B, RNASEL, RND3, RNF11, RNF144B, RNF17, RNF181, RNF187, RNF20, RNF40, ROCK1, ROCK2, ROR1, ROR2, RORA, RORC, RPL10, RPL23A, RPRD1B, RPS14, RPS15, RPS6KA3, RPS6KA5, RPS6KB1, RPSA, RPTOR, RRAD, RRM2, RRP1B, RUNX1, RUNX2, RUNX3, RXRA, RXRB, RYR2, S100A4, S100A6, S100A7, S100A8, S100A9, S100P, SAA1, SAFB, SAFB2, SALL2, SALL4, SAR1B, SART1, SASH1, SAT1, SATB1, SATB2, SAV1, SCAP, SCARA3, SCARA5, SCD, SCP2, SCT, SCUBE3, SDC2, SDCBP, SEC23B, SELP, SELPLG, SEMA3F, SENP1, SERPINA1, SERPINA4, SERPINB2, SERPINE1, SERPINE2, SERPINF1, SERPINH1, SETD2, SETD7, SF3B2, SFN, SFRP1, SFRP2, SFRP4, SFTPA1, SFTPD, SGCA, SGCB, SGCD, SH3KBP1, SH3TC2, SHARPIN, SHC1, SHCBP1, SHH, SHOX, SIAH2, SIM1, SIM2, SIN3B, SIRT1, SIRT2, SIRT5, SIRT6, SIX5, SKIL, SKP2, SLC13A1, SLC22A5, SLC25A13, SLC27A2, SLC29A1, SLC30A7, SLC3A2, SLCO1C1, SMAD1, SMAD2, SMAD3, SMAD4, SMAD5, SMAD7, SMARCA1, SMARCA2, SMARCA4, SMARCA5, SMARCB1, SMC3, SMO, SMOC2, SMPD1, SNAI1, SNAI2, SNCA, SNRK, SNW1, SOAT1, SOCS1, SOD1, SOD2, SOST, SOX1, SOX10, SOX17, SOX2, SOX3, SOX4, SOX5, SOX6, SOX7, SOX9, SP1, SP100, SP110, SP2, SP3, SP4, SP6, SPAG9, SPARC, SPDEF, SPHK1, SPI1, SPINT1, SPP1, SPRY1, SPRY2, SPZ1, SRC, SRD5A1, SRD5A2, SREBF1, SREBF2, SRF, SRGAP1, SRGN, SRPK1, SRSF1, SRSF2, SRSF3, SRSF6, SS18, SSRP1, ST6GAL1, ST6GALNAC1, ST8SIA1, STAM, STAT1, STAT3, STAT4, STAT5A, STAT5B, STAT6, STEAP3, STIM1, STING1, STK11, STK16, STK40, STRAP, STUB1, STX2, SUCNR1, SUCO, SULF2, SULT1E1, SULT2B1, SUMO1, SUPT16H, SUV39H1, SYK, SYNJ2BP, SYVN1, TAB1, TAC1, TAF4, TAF4B, TAL1, TARBP2, TASP1, TBX2, TBX3, TBX5, TCF12, TCF3, TCF4, TCF7L2, TCOF1, TEAD1, TEAD2, TEAD3, TEAD4, TEF, TEK, TERF1, TERT, TET2, TET3, TF, TFAM, TFAP2A, TFAP2C, TFAP4, TFDP1, TFRC, TGFA, TGFB1, TGFB2, TGFB3, TGFBR1, TGFBR2, TGFBR3, TGM2, THBS1, THOC1, THPO, THRA, THRAP3, THRB, TIA1, TICAM1, TIMP1, TIMP2, TIMP3, TLR2, TLR3, TLR4, TLR7, TLR9, TMBIM1, TMPO, TNC, TNF, TNFRSF11A, TNFRSF11B, TNFRSF12A, TNFRSF13C, TNFRSF14, TNFRSF1A, TNFRSF8, TNFSF11, TNFSF12, TNFSF13B, TNFSF14, TNKS, TOP2A, TOPBP1, TOPORS, TP53, TP53BP2, TP53INP1, TP63, TP73, TPH1, TRADD, TRAF2, TRAF3IP2, TREM1, TREM2, TRERF1, TRIB3, TRIM24, TRIM25, TRIM28, TRIM29, TRIM33, TRPC1, TRPM2, TRPS1, TSC1, TSC2, TSC22D3, TTC5, TWIST1, TWIST2, TXN, TXNDC5, TXNIP, TXNRD1, TYMS, U2AF2, UBE2I, UBR5, UCHL1, UCP1, UGCG, UIMC1, UPF2, UPK3A, URI1, USF1, USF2, USP24, USP28, USP29, USP6, USP7, UTRN, UXT, VAMP7, VAV1, VAV2, VAV3, VBP1, VCAM1, VCAN, VDR, VEGFA, VEGFC, VENTX, VGLL3, VGLL4, VHL, VIM, VTN, WBP2, WNT1, WNT3, WNT3A, WNT4, WNT5A, WNT5B, WRN, WSB1, WT1, WWC1, WWP1, WWTR1, XDH, XIAP, XPO1, YAP1, YBX1, YBX3, YEATS4, YOD1, YWHAB, YWHAQ, YY1, ZAP70, ZBTB10, ZBTB16, ZBTB17, ZBTB20, ZBTB33, ZBTB48, ZBTB49, ZEB1, ZEB2, ZFHX3, ZFP36, ZFPM1, ZFYVE16, ZMIZ1, ZMIZ2, ZMPSTE24, ZMYND10, ZNF100, ZNF106, ZNF202, ZNF217, ZNF254, ZNF346, ZNF350, ZNF429, ZNF43, ZNF431, ZNF451, ZNF521, ZNF528, ZNF665, ZNF708, ZNF746, ZNF85, ZNF91

Column: ppat.1010633.s016.xlsx-Data_S4-Gene
Caption: **S4 Dataset**  List of genes differentially expressed between WC3 and WCH-17 huNTCP-expressing cells that are associated with intracellular transport (GO: 0046907).(XLSX)  Click here for additional data file
Genes (186): ADRB2, AGAP2, AGT, ALYREF, AP2M1, AP5B1, ARF4, ARL14, ARL4C, ATP1B1, ATP2A3, BAG3, BAX, BBS5, BCL2L11, BIN1, CALR, CBLB, CCHCR1, CD59, CDKN1A, CHM, CHMP2A, CHMP4C, CLIP3, CORO1A, CSPG5, CTSA, DCLK1, DCTN2, DCTN3, DENND1C, DENND2A, DYNLRB2, EHD2, F2, FAM53B, FNBP1L, FOLR1, FYTTD1, GCC2, GDAP1, GOLT1A, GRTP1, HDAC6, HHEX, HIF1A, HSP90B1, HSPA8, HSPB1, HTATIP2, IFT38, IFT46, IFT57, IPO8, ITSN1, KATNB1, KIF1C, KLC2, KLC3, KPNA1, LAMP2, LAPTM5, LDLRAP1, LMNA, LRRK2, LYST, LZTS2, MAGEL2, MGARP, MIA2, MME, MOAP1, MREG, MVB12A, MYO1E, NACA, NDEL1, NEDD4, NFKBIA, NOL6, NSF, OXA1L, PEX11B, PEX3, PGAP1, PHETA1, PIK3R1, PIP4K2A, PMP22, POFUT3, PRICKLE1, PRKAA2, PRKAB2, PROC, PROS1, PXMP4, RAB11B, RAB11FIP4, RAB27A, RAB27B, RAB29, RAB38, RAB3GAP2, RAB7B, RANBP2, RANBP3L, RANGRF, RFTN1, RGS14, RHOB, RITA1, RPL13A, RPL19, RPL23, RPL23A, RPL30, RPL36A, RPL37, RPL5, RPL7, RPLP1, RPLP2, RPS11, RPS12, RPS16, RPS17, RPS20, RPS26, RPS29, RPS4X, RPS6, SEC22B, SEC22C, SFPQ, SGSM2, SNRPD3, SNRPG, SNX10, SNX16, SNX33, SORL1, SORT1, SPC25, SPTB, SRP9, SSR1, STBD1, STOML2, STRADB, STX10, STX17, STXBP3, SYK, SYTL3, TAP1, TAP2, TBC1D14, TBC1D4, TBC1D8, TGFA, TGFBRAP1, THRB, TIMM50, TIMM8A, TMEM108, TOMM34, TRAM1L1, TRAP1, TRAPPC11, TRAPPC2, TRAPPC2L, TRIM46, TTC21B, UMOD, VAMP4, VPS26C, WAS, WASF1, WDR35, WIPI1, YIF1B, ZDHHC18, ZDHHC23, ZDHHC6, ZDHHC9
